Paper: PMC6153743
Gene lists read by software from the paper's tables and supplementary files (Rummagene). Names were converted to human gene symbols, whatever the organism studied; row order is not kept.

Column: molecules-22-00644.nxml--Target_Gene
Caption: potentially interacting proteins identified in both sets of results were selected for further investigation (**Table 2**)  Putative targets of SAA identified by PharmMapper and DRAR-CPIAKR1B1GSTT1ALBGSTT2BCFTRGALEHSPA1SPATGSTP1HRASF2GSTM1WARS
Genes (12): AGXT AKR1B1 ALB CFTR F2 GALE GSTM1 GSTP1 GSTT1 GSTT2B HRAS WARS1
